Paper: PMC8155002
Source: Rummagene, which extracts columns of genes from supplementary tables. Genes are given as human symbols even where the study used another organism, and not in the table's order.

Column: 41408_2021_493_MOESM9_ESM.docx-1-Gene
Caption: Campus Lübeck and Hämatopathologie Lübeck for centralized histopathological panel evaluation between 2008 and April 20**1**  Supplemental Material
Genes (22): ARID2, FAS, CREBBP, B2M, FOXO1, CSNK2B, CARD11, ARID1A, CD70, BTG2, CD79B, CD79A, CD58, EZH2, CXCL10, CCR6, ANKRD11, CCR7, BCL6, DAPK1, CD274, BCL2

Column: 41408_2021_493_MOESM9_ESM.docx-1-Gene_1
Caption: Campus Lübeck and Hämatopathologie Lübeck for centralized histopathological panel evaluation between 2008 and April 20**1**  Supplemental Material
Genes (21): TLR9, KMT2D, TP53, PRDM1, MEF2B, SOCS1, NELL2, KMT2A, NOTCH2, YY1, CDC50A, H1-4, STAT6, SOCS3, TCF3, PIM1, MYD88, TNFRSF21, IRF4, ID3, MYC
